Source: Rummagene, which extracts columns of genes from supplementary tables. Genes are given as human symbols even where the study used another organism, and not in the table's order.

Genes (5): CFP, DRD1, DRD2, SLC6A3, TH
Column: v1.xml-Table_1-Unnamed_0

Paper: PMC6922047
